Source: Rummagene, which extracts columns of genes from supplementary tables. Genes are given as human symbols even where the study used another organism, and not in the table's order.

Genes (9): DCAF17, GCK, HNF1A, HNF1B, INS, NEUROD1, PPARG, WFS1, ZBTB20
Column: bmjdrc-2024-004120.nxml-Table_3-Monogenic_diabetes_genes

Paper: PMC11212116
